Paper: PMC7976673
Gene lists read by software from the paper's tables and supplementary files (Rummagene). Names were converted to human gene symbols, whatever the organism studied; row order is not kept.

Column: v1.xml-Table_2-Unnamed_1
Genes (7): CCR7, CD274, CD44, IL7, TGFB3, TGFBR2, TGFBR3

Column: v1.xml-Table_3-Unnamed_1
Genes (6): CD4, HLA-DRA, IFNG, IL15RA, IL2, TGFBR3
